Paper: PMC9476343
Source: Rummagene, which extracts columns of genes from supplementary tables. Genes are given as human symbols even where the study used another organism, and not in the table's order.

Column: 12894_2022_1037_MOESM1_ESM.doc-0-Symbol
Caption: 298 KIRP and 32 normal tissues were enrolled in the TCGA on December 3, 202**1**  Additional file 1. Ferroptosis-KIRC data
Genes (104): EMC2 SAT1 MAPK3 ALOX15B ULK1 IREB2 GOT1 NOX3 ALOXE3 SCP2 MTDH DNAJB6 ATF3 ATG3 EGLN2 PEBP1 NOX1 SIRT1 TFR2 CS SOCS1 VDAC2 IDH1 TLR4 CDKN2A ACSF2 ALOX15 ACVR1B TFRC ABCC1 SLC38A1 ATG4D MAPK8 IFNG WIPI1 NRAS KEAP1 HMOX1 HMGB1 ALOX12B ATG5 ULK2 ACSL4 WIPI2 NOX4 TNFAIP3 ATG13 FLT3 LPIN1 EGFR PIK3CA G6PD CARS1 ANO6 NOX5 ELAVL1 BACH1 CYBB GLS2 GABARAPL2 SLC1A5 ATP5MC3 ATG16L1 LONP1 FBXW7 CHAC1 MIOX ACO1 ALOX5 MAPK14 MYB HRAS HIF1A BECN1 BID KRAS GABARAPL1 YY1AP1 PHKG2 EPAS1 HILPDA LPCAT3 DUOX2 PGD SNX4 PRKAA1 RPL8 MAPK1 DUOX1 TP53 MAP1LC3A PRKAA2 ZEB1 TGFBR1 CDO1 TF ATM BAP1 DPP4 MAPK9 ATG7 NCOA4 PANX1 ALOX12

Column: 12894_2022_1037_MOESM1_ESM.doc-0-HGNC_ID
Caption: 298 KIRP and 32 normal tissues were enrolled in the TCGA on December 3, 202**1**  Additional file 1. Ferroptosis-KIRC data
Genes (105): PIK3CA ALOX12 NOX1 NOX5 SLC38A1 CDKN2A ULK2 ULK1 GOT1 IFNG FBXW7 ATG7 ATG3 GLS2 CHAC1 MAPK8 EGFR ELAVL1 ZEB1 ALOXE3 HILPDA CDO1 SOCS1 MAPK9 PRKAA1 ALOX5 G6PD TGFBR1 CARS1 NCOA4 DPP4 BID ACVR1B WIPI2 BAP1 ACO1 KRAS HMGB1 TFRC SIRT1 SCP2 HIF1A SAT1 ATG16L1 CS NOX4 LPCAT3 ACSF2 RPL8 HRAS BACH1 MIOX MAP1LC3A NRAS EMC2 CYBB IDH1 LPIN1 MAPK1 GABARAPL1 PANX1 DNAJB6 IREB2 ATF3 SNX4 YY1AP1 ALOX12B MAPK3 TP53 DUOX2 FLT3 PEBP1 ABCC1 TAFAZZIN ATG5 ATP5MC3 BECN1 TNFAIP3 ATM EPAS1 ALOX15 ACSL4 TFR2 HMOX1 DUOX1 MAPK14 SLC1A5 MTDH MYB ATG4D ANO6 KEAP1 ALOX15B GABARAPL2 TF PGD EGLN2 PRKAA2 VDAC2 TLR4 LONP1 NOX3 WIPI1 ATG13 PHKG2

Column: 12894_2022_1037_MOESM1_ESM.doc-1-Symbol; 12894_2022_1037_MOESM1_ESM.doc-1-HGNC_ID
Caption: 298 KIRP and 32 normal tissues were enrolled in the TCGA on December 3, 202**1**  Additional file 1. Ferroptosis-KIRC data
Genes (61): AIFM2 SQSTM1 FANCD2 HSPB1 GPX4 FADS2 GCH1 AKR1C1 PRDX6 MT1G HELLS TMBIM4 SLC40A1 ISCU NF2 TP63 MTOR SRC CAV1 ZFP36 CHMP6 NFS1 SLC7A11 CD44 BRD4 SESN2 FTH1 SLC3A2 MUC1 OTUB1 NFE2L2 JUN PROM2 LAMP2 CA9 HSF1 CISD2 FTMT SCD BMAL1 CISD1 ACSL3 CHMP5 HIF1A VDAC2 ENPP2 CDKN1A PLIN2 STAT3 HSPA5 AKR1C3 RB1 PML NQO1 ATF4 AKR1C2 GCLC CBS TP53 FH HMOX1

Column: 12894_2022_1037_MOESM1_ESM.doc-2-Symbol
Caption: 298 KIRP and 32 normal tissues were enrolled in the TCGA on December 3, 202**1**  Additional file 1. Ferroptosis-KIRC data
Genes (104): IL6 ATF4 ATP6V1G2 SLC2A12 RRM2 ATP5MC3 NGB VLDLR EIF2AK4 IREB2 NCF2 TRIB3 SLC40A1 SLC7A5 HAVCR1 PCK2 SELENOS UBC VEGFA FTH1 CBS HNF4A RELA GPX2 JDP2 CHAC1 MAP3K5 ELAVL1 ALOX12 NNMT DRD5 TSC22D3 ALOX5 TFRC TFAP2C SLC3A2 RPL8 MT3 SETD1B SLC2A1 HMGB1 ALB HSD17B11 NOS2 RGS4 STMN1 PTGS2 PRDX1 DDIT3 HERPUD1 SLC2A14 ALOX15 SLC1A4 HIC1 OXSR1 GDF15 ACSF2 HMOX1 AURKA ANGPTL7 KLHL24 ASNS FTL PLIN4 ZFP69B STEAP3 TF SLC7A11 CXCL2 RIPK1 SLC2A6 DUSP1 AGPAT3 HSPB1 GPT2 TXNIP LURAP1L BNIP3 SRXN1 TXNRD1 GABPB1 HBA1 SESN2 NFE2L2 CAPG HAMP SLC2A3 GPX4 XBP1 CEBPG MAFG SLC2A8 IL33 YWHAE TUBE1 EIF2S1 DRD4 ZNF419 MAPK14 DDIT4 ARRDC3 PSAT1 SP1 ATF3

Column: 12894_2022_1037_MOESM1_ESM.doc-2-HGNC_ID
Caption: 298 KIRP and 32 normal tissues were enrolled in the TCGA on December 3, 202**1**  Additional file 1. Ferroptosis-KIRC data
Genes (103): HERPUD1 HAMP ASNS MT3 GPT2 HBA1 NFE2L2 UBC IL33 BNIP3 RRM2 STMN1 AURKA DUSP1 PSAT1 CBS NNMT HSD17B11 STEAP3 MAFG TFRC SLC2A8 EIF2S1 SLC2A14 HIC1 SLC2A3 SLC1A4 RPL8 NGB ALOX12 RGS4 OXSR1 TRIB3 GABPB1 ATP6V1G2 RIPK1 ATP5MC3 ATF4 ALOX15 DRD4 SLC7A11 LURAP1L PRDX1 YWHAE GDF15 CXCL2 ZNF419 ANGPTL7 XBP1 VEGFA ALB TXNRD1 TSC22D3 SP1 HMGB1 SETD1B CEBPG FTL PCK2 SLC2A6 SLC3A2 RELA SLC40A1 DRD5 ELAVL1 NOS2 DDIT3 MAP3K5 CAPG ALOX5 EIF2AK4 SLC7A5 SRXN1 AGPAT3 FTH1 TF IL6 SELENOS TUBE1 CHAC1 SLC2A1 ATF3 HNF4A GPX2 PTGS2 NCF2 MAPK14 SLC2A12 SESN2 ZFP69B TFAP2C KLHL24 DDIT4 ACSF2 IREB2 TXNIP HMOX1 GPX4 HSPB1 VLDLR ARRDC3 PLIN4 JDP2

Column: 12894_2022_1037_MOESM1_ESM.doc-3-gene
Caption: 298 KIRP and 32 normal tissues were enrolled in the TCGA on December 3, 202**1**  Additional file 1. Ferroptosis-KIRC data
Genes (55): HSPB1 PROM2 JDP2 NOX4 TFR2 ALOX5 NNMT NOS2 CDKN1A NCF2 SLC1A4 MIOX PRKAA2 CAPG PTGS2 GPT2 SLC2A14 ATF3 TXNRD1 DUSP1 ZFP36 ALOX15B ACO1 NOX3 ALB HMOX1 HILPDA CHAC1 ALOXE3 ACSF2 AURKA WIPI1 MT1G CDKN2A RRM2 MUC1 SLC7A11 MYB GCH1 CA9 SLC2A12 EPAS1 HAMP AKR1C3 PCK2 AKR1C2 AKR1C1 DRD4 ASNS G6PD CD44 PSAT1 CYBB TRIB3 SCD
